Paper: PMC7034361
Source: Rummagene, which extracts columns of genes from supplementary tables. Genes are given as human symbols even where the study used another organism, and not in the table's order.

Column: Table_5.xlsx-Updated_annotations-Unnamed_1
Caption: sets used in this analysis, further releases of Ensembl (Ensembl 97/98) have been made. **Table S5**  Click here for additional data file
Genes (819): AADAC, AANAT, ABCA8, ABCA9, ABCG2, ABCG4, ACADS, ACCSL, ACOT4, ACTMAP, ACTRT1, ADAM18, ADAM20, ADAM32, ADGRE3, ADGRF4, ADISSP, ADORA3, AGBL4, AGO1, AGO4, AIRIM, AKAP19, AKR1C2, ALDH3B2, ALG3, ALOX15, ALOX15B, AMH, AMIGO3, ANKFY1, ANKHD1, ANKRD40CL, AP1AR, ARHGAP33, ARHGAP45, ARID4B, ARK2N, ARMCX6, ARSL, ASPDH, ATAD3A, ATP1A4, ATP6V1G1, ATP8A2, ATP9A, BAAT, BCAT2, BHMT, BIRC3, BKGD, BLTP2, BMERB1, BRIX1, BRWD1, BTBD8, C10orf105, C10orf143, C10orf62, C10orf90, C11orf42, C11orf52, C11orf58, C11orf65, C11orf68, C11orf71, C11orf86, C11orf91, C11orf97, C11orf98, C12orf43, C12orf56, C12orf57, C14orf119, C14orf39, C14orf93, C15orf40, C15orf61, C16orf46, C16orf78, C16orf86, C16orf89, C17orf67, C17orf75, C17orf78, C18orf21, C18orf54, C18orf63, C19orf12, C19orf25, C19orf38, C19orf44, C19orf47, C19orf53, C19orf67, C19orf84, C1orf105, C1orf115, C1orf116, C1orf122, C1orf174, C1orf198, C1orf21, C1orf210, C1orf216, C1orf35, C1orf52, C1orf53, C1orf54, C1orf56, C1orf74, C1orf87, C1orf94, C20orf141, C20orf96, C21orf91, C22orf23, C2orf42, C2orf68, C2orf72, C2orf76, C2orf78, C2orf80, C3orf18, C3orf38, C3orf49, C3orf62, C3orf70, C3orf80, C4orf17, C4orf33, C4orf46, C4orf51, C5orf15, C5orf22, C5orf24, C5orf34, C5orf46, C5orf47, C5orf52, C6orf120, C6orf132, C6orf136, C6orf15, C6orf163, C6orf52, C6orf62, C6orf89, C7orf25, C7orf57, C8orf34, C8orf82, C8orf88, C8orf89, C9orf152, C9orf40, C9orf43, C9orf78, C9orf85, CA1, CA13, CA2, CALHM1, CALHM2, CAPRIN2, CAPZA2, CCDC3, CCDC60, CCNB3, CCR2, CD36, CDIN1, CDK2, CDKN2A, CEACAM20, CECR2, CELSR1, CENPS, CEP15, CEP152, CES1, CFAP107, CFAP141, CFAP20DC, CFAP276, CFAP418, CFAP68, CFAP69, CFAP90, CFAP95, CFAP96, CFP, CHCT1, CHFR, CHLSN, CHRNB1, CIDEB, CIDEC, CIMIP1, CIMIP6, CIMIP7, CKLF, CLCA4, CLCN1, CMTR1, COA4, COG3, COL6A1, COLGALT1, COMMD6, COX11, COX15, COX16, COX18, COX19, COX20, COX4I1, COX4I2, COX5A, COX6A2, COX6B2, COX7A2L, COX7B, COX8A, COXFA4L3, CPA1, CPA4, CPNE1, CRADD, CRK, CRYGC, CRYGD, CSNK2A2IP, CSTA, CSTPP1, CTF1, CTRC, CXCL2, CXorf38, CXorf58, CXorf65, CYB561A3, CYB561D1, CYB561D2, CYB5D2, CYB5R3, CYB5R4, CYBC1, CYC1, CYP19A1, CYP1B1, CYP20A1, CYP26B1, CYP26C1, CYP2F1, CYP2S1, CYP2U1, CYP2W1, CYP46A1, CYP4B1, CYP4F22, CYP4F3, CYP4F8, CYP51A1, CYP7B1, DAZAP1, DCAF12L2, DCXR, DDX19B, DDX41, DENND10, DENND11, DEPDC1B, DERPC, DHCR24, DHDH, DHRS11, DIRAS1, DLST, DNAAF2, DNAAF9, DNAJC25, DNMBP, DORIP1, DPEP2, DPEP3, DSC2, DUS3L, DUSP15, EDDM3B, EEF1AKMT4, EEF1D, EID2, EPCIP, EXOC1L, EXPH5, FAABTP, FABP9, FAM170A, FAM187A, FAM194C, FAXC, FBLL1, FBXO22, FBXO30, FBXO39, FCRL1, FCRL3, FERRY3, FFAR4, FIRRM, FLAD1, FMC1-LUC7L2, FOLR1, FREY1, FSAF1, GABRR2, GALK2, GBA3, GCK, GCNT2, GEMIN4, GFM1, GGH, GHSR, GJE1, GLB1L2, GNAT1, GNPDA2, GPT, GSDMC, GSTO2, GSTT4, GZMH, H1-0, H1-7, H2AC1, H2AC12, H2AC20, H2AC21, H2AC25, H2AC6, H2AJ, H2AX, H2AZ2, H2BC21, H2BC26, H3-3B, H3C6, HAPLN4, HAPSTR1, HARS2, HCCS, HCRT, HDIP1, HEATR3, HIRA, HLA-DOB, HLA-DRA, HMGCS2, HOATZ, HPF1, HPS5, HRH4, HROB, HSD17B11, HSD17B6, HSF4, HSPA4, HTR3C, HTR3D, HYAL1, ICAM2, ICAM5, IDI1, IFIT1, IFIT5, IFTAP, IGDCC4, IGFBP5, INTS15, IPO4, IQCF1, IQCF5, ITGA2B, ITLN2, ITPRID1, ITPRID2, IVD, KBTBD6, KDM5D, KDSR, KICS2, KLHL41, KRT14, KRT4, KRT5, KRT71, KRT72, KRT73, KRT75, KRT85, KRTAP11-1, KRTAP16-1, KRTAP17-1, KRTAP24-1, KRTAP27-1, LAIR1, LCOR, LIFR, LIMK2, LIPN, LRRC9, LTAP1, LTN1, LYG2, LYLDT1, LYNX1, MACIR, MACROH2A2, MAGEB18, MAL, MAMDC4, MGAT4A, MLH3, MMAA, MMP3, MOGAT2, MORN1, MR1, MRFAP1, MRGPRF, MS4A8, MSANTD3-TMEFF1, MSH4, MSMO1, MT1A, MTHFD2L, MTMR14, MTNAP1, MTRES1, MTREX, MTRFR, MX2, MYG1, MYH13, MYH7, MYH8, MYL12A, MYO5A, NANS, NAP1L2, NCBP1, NCK1, NDST4, NECAP1, NFATC3, NFILZ, NIBAN2, NIPSNAP3A, NOA1, NOL11, NOL3, NOL4L, NOPCHAP1, NPAT, NPPB, NRIP3, NSUN6, NUDT3, OBI1, OOSP3, OR10A7, OR10D3, OR10G3, OR10G6, OR10J1, OR10J4, OR10J5, OR10K2, OR10P1, OR10S1, OR10T2, OR10V1, OR10Z1, OR11H4, OR11H6, OR11H7, OR11L1, OR12D3, OR13C8, OR13G1, OR13H1, OR14K1, OR1B1, OR1D5, OR1I1, OR1K1, OR2B11, OR2D2, OR2G2, OR2G3, OR2K2, OR2M4, OR2S2, OR2T27, OR2T6, OR2W3, OR2Z1, OR3A2, OR4B1, OR4D1, OR4D10, OR4D5, OR4E1, OR4E2, OR4K2, OR51A7, OR51B5, OR51C1, OR51D1, OR51E1, OR51E2, OR51F1, OR51F2, OR51G1, OR51G2, OR51I1, OR51L1, OR51M1, OR51S1, OR51T1, OR52E4, OR52E5, OR52H1, OR52N5, OR52R1, OR52W1, OR56A1, OR56B1, OR56B4, OR5AP2, OR5AU1, OR5B21, OR5B3, OR5D14, OR5D18, OR5K4, OR6A2, OR6C2, OR6J1, OR6K3, OR6K6, OR6M1, OR6N2, OR6S1, OR6T1, OR6V1, OR6X1, OR6Y1, OR7D2, OR7E24, OR8B12, OR8D1, OR8D2, OR8D4, OR8K1, OR8S1, OR9Q1, OR9Q2, OSBPL8, OTOR, P2RX4, P3H1, PABPC5, PABPN1, PAGE4, PAM16, PAQR9, PASK, PAX7, PBDC1, PCDH8, PCDHAC2, PCDHB1, PCDHB7, PCDHGA4, PCDHGB1, PCYT1A, PDE4DIP, PGCKA1, PHAF1, PHLDB2, PIERCE1, PIERCE2, PIPOX, PITPNM3, PLA1A, PLA2G10, PLA2G4B, PLAA, PLAAT1, PLBD1, PLIN5, PLK4, POGLUT3, POLN, POLR1D, POLR3B, POU2AF2, PPBP, PPP1R1B, PPP1R21, PPP5C, PRAM1, PRC1, PRMT2IP, PRR33, PRSS21, PRSS55, PSMA6, PSMC3, PSMD2, PUS7, PYCARD, PYGM, QNG1, QRICH1, RAB1B, RAB32, RAB40B, RANBP2, RBM14, RDH16, REDIC1, REELD1, REST, REV1, RGS22, RIMOC1, RLIG1, RNASE4, RNF139, RNF227, RP9, RPL17-C18orf32, RPL22, RPL36A-HNRNPH2, RPL7A, RPS21, RRAGC, RUSF1, SAAL1, SAMD9, SAP25, SBK2, SCART1, SCN2A, SCO1, SCP2, SEC22B, SEPHS1, SEPTIN10, SEPTIN12, SEPTIN14, SEPTIN6, SEPTIN7, SERPINA12, SERPINA4, SERPINB8, SGK3, SGSM2, SLC10A3, SLC16A1, SLC17A3, SLC25A2, SLC39A14, SLC45A2, SLC47A1, SLC47A2, SLC5A10, SLC9C2, SLF2, SMIM1, SMIM15, SMIM33, SMYD5, SNAP47, SOCS4, SOCS5, SOS1, SPAG11B, SPATA31G1, SPATA31H1, SPINK9, SPMAP1, SPMIP4, SPMIP6, SPRING1, SRSF4, SRSF6, STAR, STAT4, STEEP1, STPG4, STXBP3, SULT1B1, SULT1C2, SULT1C4, SURF1, SYSRN, TAAR9, TAFA2, TAFA4, TAS2R10, TASL, TBC1D9B, TCAF1, TECTA, TEDC1, TEKTIP1, TERB1, TFR2, TGIF2-RAB5IF, TLCD5, TLE1, TLE7, TMEM115, TMEM129, TMEM223, TMEM245, TMEM272, TMEM9B, TMPRSS11A, TMPRSS11B, TMPRSS11D, TMPRSS11E, TMPRSS11F, TOP6BL, TRAT1, TRIM22, TRIM3, TRIM6, TRIM72, TRIM77, TRMO, TRPV5, TSC22D4, TSLIG2, TTC9B, TUBA1B, TUBA8, TUBB2B, TWF2, UBE2NL, UGT2A3, UQCC1, UQCC3, UQCC4, UQCC6, UQCRC1, UQCRC2, UQCRFS1, UQCRQ, URGCP, UTP6, VCAN, VIPR1, VSIG8, VSTM1, VWF, WASHC4, WDR35, WFDC10A, WFDC5, XPO4, XRCC5, ZAP70, ZBTB22, ZC3H11D, ZER1, ZFP2, ZFP28, ZFP30, ZFP69B, ZFP82, ZFTA, ZFTRAF1, ZFY, ZGLP1, ZNF16, ZNF227, ZNF23, ZNF250, ZNF26, ZNF268, ZNF274, ZNF282, ZNF326, ZNF354B, ZNF395, ZNF396, ZNF398, ZNF454, ZNF461, ZNF502, ZNF512B, ZNF546, ZNF550, ZNF555, ZNF569, ZNF596, ZNF606, ZNF613, ZNF621, ZNF649, ZNF684, ZNF70, ZNRD2

Column: Table_5.xlsx-Updated_annotations-Unnamed_3
Caption: sets used in this analysis, further releases of Ensembl (Ensembl 97/98) have been made. **Table S5**  Click here for additional data file
Genes (418): AAMDC, AARSD1, ABCF2, ABITRAM, ACOT6, ACSL6, ADGRE3, ADPRH, AGGF1, AGO3, AKT1, ALG10, ALG9, AMDHD2, AMELX, ANK3, ANP32A, AP3S1, APELA, AQP1, AQP7, ARHGAP36, ARHGAP45, ARHGEF25, ARHGEF9, ARL2, ARPC1A, ARPP19, ASNSD1, ATF7, ATG9A, ATP11B, ATP1A2, ATP5F1B, ATP5MF, ATP5PD, ATP6V0C, ATXN3, ATXN7, AURKA, AURKC, BASP1, BLOC1S1, BMERB1, BMI1, BTC, BUB1B, C1D, C1GALT1, C1QTNF3, C2CD4B, CADPS, CALCB, CALHM4, CALN1, CBX3, CCDC102B, CCDC121, CCDC185, CCKBR, CCNE1, CCZ1, CD163L1, CD46, CD5L, CDK5RAP1, CDKN2B, CEACAM18, CFAP298, CFH, CHCHD2, CHD4, CISD1, CKMT1A, CKS1B, CLASP2, CLEC4E, CLEC4G, CLIC1, CLN5, CLTRN, CMC2, CNPY2, COQ3, COXFA4, CPA5, CRYAA, CSNK2A1, CSNK2B, CT55, CXCL13, CXCR2, CYP4F2, CYP51A1, DAP, DAZAP2, DAZL, DBF4, DDX3Y, DDX53, DEFB112, DENND10, DENND11, DEPDC5, DET1, DHPS, DNAJA1, DNAJB11, DRC8, DTD1, EBP, ECE2, EEF1E1, EEF2KMT, EGLN1, EID1, EIF2S3, EIF5, EIF5A, ELOVL7, EMC8, EVI2A, F8A1, FAM25A, FAU, FCRL5, FNDC9, FNTB, FOLR3, FRAT1, FTH1, GBP1, GCSH, GDF1, GGCT, GGTA1, GK, GLRX, GML, GNAI2, GNAS, GNG2, GOLPH3, GOPC, GPALPP1, GPRASP3, GSTP1, GTF2A2, GTF2H5, GUCA1A, GUCY2C, H2BC1, HAUS3, HAUS4, HAVCR1, HCAR2, HERC3, HEXA, HEXD, HMGB3, HMGN5, HNRNPC, HNRNPF, HNRNPK, HOMER3, HOXA9, HP, HS2ST1, HSD3B1, HSPA4L, HTR1D, ICAM4, IFIT3, IGBP1, IL1B, INO80B, IPO8, ITPRID2, KCNE1, KCNJ12, KCTD14, KIAA1210, KIR2DL1, KRT222, KRT34, KRT8, LCN12, LCORL, LHFPL7, LIMS1, LMO3, LRRC30, LRRC40, LY6K, LYPD8, LYSMD4, MADCAM1, MAGEB10, MATR3, MDP1, MECR, MED26, MIA, MIA2, MIEF1, MIOX, MMP1, MNMIP1, MPV17L, MRLN, MRPL14, MRPL30, MS4A8, MSH5, MSMO1, MT2A, MTCL3, MTRES1, MTREX, MUC20, MX1, MYH2, MYO5B, MYZAP, NAT8, NDUFA3, NDUFV3, NECTIN2, NFS1, NHP2, NIBAN2, NICN1, NKX6-3, NOP2, NOTO, NR1D2, NUDT11, OAT, OBI1, OFD1, OR1J1, OR4C12, P2RX7, PAQR6, PCDH11X, PCDH20, PCGF1, PDE6C, PDPN, PDZK1IP1, PEBP1, PI4K2A, PIGP, PLAAT1, PLEKHO2, POLM, POLR2J, POLR3G, POLR3GL, POMC, POU5F1, PPIL3, PPM1B, PPP1R2, PRAP1, PRG4, PRIM1, PRKX, PRODH, PRPF18, PRPS1, PSMA2, PSMD9, PSMG1, PSMG2, PTGR2, RAB13, RAB21, RAB24, RABGEF1, RABGGTB, RAD54B, RAMAC, RAN, RAPGEF6, RBM27, RBM3, RBM4B, RBM7, RBX1, RCN1, RDH11, RIPOR2, RLN2, RNASE9, RNASEH1, RNF167, RNF168, RNF185, ROPN1, RPE, RPGR, RPL10A, RPL14, RPL18A, RPL22L1, RPL30, RPL32, RPL35A, RPL36A, RPL39, RPLP1, RPS24, RPS27A, RPS29, RPS7, RTP4, RUMY1, S100A7, SCGB1C1, SCN4B, SDHAF3, SENP3, SEPTIN10, SEPTIN12, SEPTIN14, SEPTIN6, SEPTIN7, SHB, SLAMF1, SLC25A51, SLC2A3, SLC52A2, SLCO1B3, SMC5, SMIM11, SMIM13, SMIM24, SNRPB2, SNX5, SOX7, SPECC1L, SPIB, SPINK2, SRSF1, SRSF2, ST6GALNAC2, TACC3, TAF1, TAFA2, TAFA4, TAGLN2, TBC1D24, TCEAL3, TCEAL4, TEDC1, TEKT4, TEN1, TEX101, TEX55, TF, TICAM2, TLCD5, TLR9, TM4SF19, TMED6, TMEM170A, TMEM230, TMEM265, TMEM268, TMOD1, TMPO, TMSB15B, TNFRSF18, TNXB, TOMM22, TRAM1, TRIAP1, TRIM31, TRIM52, TRIM59, TRIM72, TRMT10C, TSPAN7, TSPAN8, TSTD3P, TTL, TVP23B, U2AF1, UBXN7, UCKL1, USP32, VAMP2, VENTX, VHL, VIPR1, VPS33A, VPS33B, WASHC4, WIPF1, YIPF7, YJEFN3, ZC3H11A, ZFP91, ZFX, ZGPAT, ZNF10, ZNF181, ZNF280D, ZNF558, ZNF568, ZNF582, ZNF706, ZNF764, ZNF775, ZNF839, ZNRD2, ZZZ3
